Paper: PMC9338059 (part 3 of 4)
Source: Rummagene, which extracts columns of genes from supplementary tables. Genes are given as human symbols even where the study used another organism, and not in the table's order.

Column: 41598_2022_16557_MOESM6_ESM.xlsx-PhosphoResponseInProtein-geneName
Caption: Supplementary Table S4. These 1573 responsive sites were identified on 600 proteins (Supplementary Table **S5**)  Supplementary Table S5
Genes (1825): AAGAB AAK1 AARS1 AATF ABCF1 ABI1 ABL1 ABRAXAS1 ACACA ACAP2 ACBD3 ACBD5 ACD ACIN1 ACLY ACSS2 ACTL6A ACTMAP ADAM9 ADAR ADD1 ADD2 ADD3 ADNP ADRM1 ADSL AEBP2 AFDN AFF4 AFTPH AGFG1 AGGF1 AHCTF1 AHI1 AHNAK AKAP1 AKAP12 AKAP17A AKAP8 AKAP8L AKT1 AKT1S1 ALDOA ALKBH5 AMER1 AMFR AMPD2 ANAPC2 ANAPC4 ANK1 ANKHD1 ANKRD11 ANKRD13D ANKRD17 ANKS1A ANKS3 ANKS6 ANKZF1 ANLN ANP32A ANP32B AP3B1 AP3B2 AP4E1 APBA2 APC API5 APTX ARAF ARCN1 ARFGAP1 ARFGEF2 ARHGAP1 ARHGAP11A ARHGAP12 ARHGAP17 ARHGAP22 ARHGAP35 ARHGAP5 ARHGAP6 ARHGEF11 ARHGEF12 ARHGEF16 ARHGEF18 ARHGEF2 ARHGEF25 ARID1A ARID1B ARID3A ARID3B ARID4A ARID4B ARK2N ARL6IP4 ARMCX3 ARNT ARPC5L ARRB1 ASAP1 ASPSCR1 ASXL2 ATAD5 ATAT1 ATF2 ATF7 ATF7IP ATG4B ATG9A ATN1 ATP2B1 ATP7A ATRX ATXN2 ATXN2L ATXN7L3 AXIN1 BABAM1 BACC1 BAG3 BAG4 BAG6 BAIAP2L1 BAP1 BAZ1A BAZ1B BAZ2A BBX BCCIP BCL10 BCL2L12 BCL2L13 BCL7A BCL7C BCL9 BCL9L BCLAF1 BCLAF3 BCOR BCR BICD2 BICRA BIRC6 BLOC1S3 BLTP1 BLTP2 BLTP3A BLTP3B BMI1 BMP2K BNIP2 BOD1L1 BOP1 BORCS5 BPTF BRAF BRAP BRCA1 BRD1 BRD2 BRD3 BRD4 BRD8 BRIP1 BRMS1 BRPF1 BRPF3 BRWD1 BRWD3 BTAF1 BUB1 BUD13 BYSL C10orf71 C11orf68 C17orf75 C1orf216 C1orf35 C1orf52 C2CD2L C2CD5 C9orf40 C9orf78 CABIN1 CACTIN CAD CAMK2D CAMK2G CAMKK2 CAMSAP1 CAMSAP3 CANX CAP1 CARD10 CARD11 CARHSP1 CARS1 CASC3 CASP8AP2 CASS4 CAVIN2 CBARP CBFA2T2 CBFA2T3 CBL CBLB CBX1 CBX3 CBX5 CBX8 CCAR2 CCDC137 CCDC25 CCDC43 CCDC6 CCDC82 CCDC86 CCDC9 CCDC97 CCNB2 CCNK CCNL1 CCNT2 CCNY CCT4 CCT8 CCZ1 CD2AP CD2BP2 CDC23 CDC25B CDC26 CDC42BPA CDC42EP1 CDC42EP4 CDC45 CDCA7L CDK11B CDK12 CDK13 CDK2 CDK5RAP2 CDK7 CDKN2AIP CDR2L CDS2 CDT1 CDV3 CDYL CECR2 CENPA CENPC CENPF CENPU CEP120 CEP162 CEP170 CEP350 CEP43 CEP55 CEP95 CERS2 CFAP97 CFL1 CFL2 CHAF1A CHAF1B CHAMP1 CHD1 CHD2 CHD3 CHD4 CHD7 CHD8 CHD9 CHEK1 CHERP CHFR CHMP2B CHMP4B CHRAC1 CIC CIRSR CLASP1 CLASP2 CLASRP CLCC1 CLINT1 CLIP1 CLN3 CLNS1A CLSPN CLUH CMTM1 CMTR1 CNOT12 CNOT2 CNOT3 CNOT4 COASY COG5 COIL COMT COPB2 COPRS COPS3 CPAP CPEB4 CPSF2 CPSF4 CPSF6 CPSF7 CRAMP1 CREBBP CREBZF CRK CRKL CRTC2 CSNK1D CSNK1E CSTF2T CSTF3 CTNNA1 CTNNBL1 CTPS1 CTPS2 CTR9 CTTN CTU2 CUL4B CUX1 CWC22 CWC25 CXXC1 CXorf38 DAB2IP DAXX DBN1 DCAF8 DCP1A DCP1B DCUN1D5 DDA1 DDB2 DDI2 DDR1 DDX10 DDX20 DDX21 DDX23 DDX24 DDX41 DDX42 DDX46 DDX50 DDX51 DDX54 DDX59 DEF6 DEK DENND1A DENND4A DENND4B DENND4C DENR DFFA DGCR8 DHX16 DHX29 DHX34 DHX36 DIAPH1 DICER1 DIDO1 DIP2B DKC1 DLGAP4 DMTN DMXL1 DNAJC1 DNAJC17 DNAJC2 DNAJC21 DNAJC6 DNM1 DNM1L DNMT1 DNMT3A DNPH1 DOCK7 DOK1 DOP1B DOT1L DPF2 DPF3 DPH2 DSN1 DSTN DTD1 DTL DTNBP1 DUS3L DUSP7 DUSP9 DUT DVL2 DYNC1LI1 DYNC1LI2 DYRK1A E2F3 E2F8 EAF1 EAPP EBAG9 EDC3 EDC4 EEF1B2 EEF1D EEF2 EEF2K EEPD1 EHBP1 EHBP1L1 EI24 EIF1AD EIF2A EIF2AK1 EIF2AK4 EIF2B5 EIF2S2 EIF3B EIF3C EIF3D EIF3F EIF3G EIF3H EIF3J EIF3K EIF4B EIF4E EIF4E2 EIF4EBP1 EIF4EBP2 EIF4ENIF1 EIF4G1 EIF4G2 EIF4G3 EIF5 EIF5B ELAC2 ELF1 ELF2 ELF4 ELL ELL2 ELP1 EMD EME1 EML4 EMSY ENO1 ENTR1 EP400 EPB41 EPB41L1 EPB41L2 EPB41L3 EPC1 EPN1 EPRS1 EPS15 EPS15L1 ERBIN ERC1 ERCC4 ERCC5 ERCC6L ERCC6L2 ERICH1 ERMP1 ESCO1 ESF1 ESRRA ESYT2 ETAA1 EVI5 EXO1 EXOC1 EXOSC5 EXOSC7 EXOSC9 EZH2 FAAP100 FAF1 FAM117A FAM133B FAM177A1 FAM193A FAM53C FAM76B FAM91A1 FANCD2 FASN FBRSL1 FBXL19 FBXO31 FBXO4 FBXO42 FBXW9 FCHO1 FCHO2 FGD1 FHOD1 FIP1L1 FKBP15 FKBP4 FKBP5 FLAD1 FLCN FLII FNBP1 FNBP4 FNDC3A FOXK1 FOXK2 FOXL2 FOXN3 FOXO3 FOXP4 FRA10AC1 FSCN1 FTH1 FTO FTSJ3 FURIN FUS FXR1 FXR2 FYRD1 G3BP1 G3BP2 GAB2 GAK GAPVD1 GARRE1 GATA1 GATA2 GATAD2A GATAD2B GBF1 GCFC2 GCN1 GEMIN5 GFI1B GFPT1 GGA3 GIGYF1 GIGYF2 GIT1 GLCCI1 GLYR1 GMIP GMPS GNL1 GNL2 GOLGA3 GOLGA4 GOLPH3 GON4L GORASP2 GPALPP1 GPATCH1 GPATCH2 GPATCH4 GPHN GPI GPKOW GPRIN1 GPS1 GRAMD1A GRB10 GRB14 GRK2 GRWD1 GSE1 GSK3A GTF2F1 GTF2I GTF3C1 GTF3C2 GTF3C3 GTF3C4 GTF3C6 GTPBP1 GTPBP4 GTSE1 GYS1 GZF1 H1-10 H1-2 HACD3 HCFC1 HDAC1 HDAC2 HDAC6 HDDC2 HDGF HDGFL2 HDGFL3 HDIP1 HDLBP HEATR6 HELZ HEMGN HERC1 HERPUD2 HEXIM1 HEXIM2 HIC2 HIRA HIRIP3 HIVEP1 HLA-C HLCS HMBOX1 HMG20A HMGA1 HMGCS1 HMGN1 HMGN3 HMGXB4 HMX3 HNRNPA1 HNRNPA3 HNRNPC HNRNPD HNRNPDL HNRNPH1 HNRNPU HNRNPUL1 HNRNPUL2 HOXB4 HP1BP3 HRC HSF1 HSP90AA1 HSP90AB1 HSP90B1 HSPA14 HSPA1A HSPB1 HSPD1 HSPE1 HTATSF1 HUWE1 IARS1 ICE1 ICE2 IFRD2 IFT38 IFT46 IFT54 IGF2BP1 IGF2BP2 IGF2BP3 IKBKG IKZF1 IKZF2 IKZF3 IKZF4 ILF3 ILRUN INCENP INF2 ING5 INPP5D INPPL1 INTS1 INTS10 INTS13 INTS3 INTS9 IP6K1 IQSEC1 IRAG2 IRF2BP1 IRF2BP2 IRF2BPL IRS1 IRS2 ISCU ISL2 ISY1 ITPRID2 ITSN2 IVNS1ABP IWS1 JARID2 JMJD1C JPT1 JUN JUNB KANSL1 KANSL2 KANSL3 KAT14 KAT5 KAT6A KAT6B KAT7 KAT8 KATNA1 KATNB1 KCNH2 KDM1A KDM1B KDM2B KDM3A KDM3B KDM5A KDM6A KHDC4 KHSRP KIAA0232 KIAA0930 KIAA1143 KIF11 KIF13A KIF15 KIF18B KIF1B KIF1C KIF21A KIF21B KIZ KLC1 KLC2 KLF3 KLHDC4 KLHL22 KMT2A KMT2B KMT2D KNL1 KNSTRN KPNA2 KPNA3 KRABD3 KRI1 KRR1 KSR1 L3MBTL2 LARP1 LARP1B LARP4 LARP4B LARP7 LAS1L LBR LCA5 LCOR LCP1 LDB1 LEMD2 LEMD3 LENG8 LEO1 LIG1 LIG3 LIMA1 LIMK2 LIN28B LIN37 LIN52 LIN54 LMNA LMNB1 LMNB2 LPIN1 LPIN2 LRBA LRCH4 LRRC47 LRRFIP1 LRRFIP2 LRWD1 LSM11 LSM12 LSM14A LSR LTV1 LUC7L2 LUC7L3 LUZP1 LYL1 LYN LYSMD2 LZTS2 MACF1 MACIR MACROD1 MADD MAGEB6 MAGEC1 MAGED2 MAGI3 MAK16 MAP1A MAP1B MAP1S MAP2K2 MAP2K7 MAP3K1 MAP3K20 MAP3K4 MAP3K7 MAP4 MAP4K4 MAP7 MAP7D1 MAPK1 MAPK14 MAPK1IP1L MAPK6 MAPK8 MAPK9 MAPKAPK5 MAPRE2 MAPT MARCKS MARCKSL1 MATR3 MAVS MAX MBD2 MBD4 MCM2 MCM3 MCM4 MCMBP MCRIP1 MCRS1 MDC1 MDN1 MED1 MED12 MED14 MED24 MED26 MEF2A MEF2C MEPCE MFAP1 MGA MGRN1 MIA2 MICAL3 MICALL1 MICALL2 MID1 MIDEAS MIEF1 MIER1 MKI67 MLF2 MLLT1 MLLT10 MLLT6 MLXIP MLXIPL MMACHC MNX1 MON1B MORC2 MPHOSPH10 MPHOSPH8 MPLKIP MPRIP MPST MPZL1 MRE11 MRTFA MS4A3 MSH6 MSL3 MSN MTCL1 MTDH MTHFD1L MTMR3 MTRES1 MTSS2 MYBL2 MYC MYCBP2 MYH10 MYH9 MYLK MYLK3 MYO18A MYO9B MYSM1 N4BP1 N4BP2 NAA10 NAA11 NAA15 NAA30 NAA38 NAB2 NAF1 NAGK NAP1L4 NAPG NASP NAV2 NBAS NBEAL2 NBN NCAPG NCAPH2 NCBP1 NCBP3 NCOA2 NCOA3 NCOA7 NCOR1 NCOR2 NDE1 NDEL1 NDUFV3 NEB NEDD1 NEK1 NELFA NELFE NEMF NF1 NFATC2 NFKBIB NFRKB NGDN NHERF1 NHSL3 NIBAN2 NIPBL NISCH NKAP NKTR NMD3 NME2 NMT1 NMT2 NOAZFP NOB1 NOC2L NOL12 NOL4L NOL8 NOLC1 NOM1 NOP14 NOP2 NOP56 NOP58 NOPCHAP1 NPAT NPM1 NR2C2 NR2F6 NRBP1 NRDC NSD1 NSD3 NSFL1C NSMCE3 NSMCE4A NSRP1 NSUN2 NSUN4 NTHL1 NUB1 NUBP1 NUCKS1 NUCLEOLIN NUDC NUDT5 NUDT9 NUF2 NUFIP1 NUFIP2 NUMA1 NUP153 NUP155 NUP188 NUP214 NUP35 NUP50 NUP88 NUP93 NUP98 OBI1 OFD1 OGFR OSBP OSBPL11 OSBPL8 OSER1 OSTF1 OSTM1 OTUD4 OTUD5 OTUD7B OXR1 OXSR1 PA2G4 PABIR1 PABIR2 PABPC4 PACS1 PAF1 PAFAH1B2 PAGR1 PAICS PAK1 PAK2 PAK4 PALM PAPOLA PARG PARN PATL1 PAXBP1 PAXIP1 PBDC1 PBRM1 PCBP1 PCBP2 PCF11 PCM1 PCNA PCNP PCYT1A PDAP1 PDCD4 PDCD5 PDCL PDCL3 PDE4A PDIA6 PDLIM4 PDLIM5 PDS5A PDS5B PDZD8 PEA15 PELP1 PEX19 PFKFB3 PGM2 PGM2L1 PGM3 PGRMC1 PGRMC2 PHACTR2 PHACTR4 PHC1 PHC3 PHF10 PHF12 PHF14 PHF20 PHF23 PHF3 PHF6 PHIP PHLDB1 PHRF1 PI4K2A PIAS1 PIEZO1 PIKFYVE PIP4K2B PITX1 PJA2 PKM PKN1 PKN3 PKP2 PKP4 PLA2G4A PLEKHA5 PLEKHA7 PLEKHF1 PLEKHM1 PLRG1 PML PMS2 PNISR PNKP PNMA8A PNN POC5 POGK POGZ POLA2 POLD3 POLR1A POLR1G POLR2A POLR2M POLR3C POLR3E POLR3G POLR3GL POP1 POP5 POU2F1 PPA2 PPAN PPFIA1 PPFIBP1 PPHLN1 PPID PPIG PPIL4 PPIP5K1 PPIP5K2 PPM1F PPP1R11 PPP1R12A PPP1R14A PPP1R14C PPP1R15B PPP1R18 PPP1R2B PPP1R35 PPP1R3D PPP1R7 PPP2R5A PPP2R5E PPP4R2 PPP4R3A PPP6R1 PPP6R3 PRCC PRDM2 PRKAA1 PRKAB1 PRKAR1A PRKAR1B PRKAR2A PRKAR2B PRKCB PRKCD PRKD1 PRKD3 PRKDC PRMT2IP PRMT3 PRMT6 PROSER2 PRP4K PRPF3 PRPF38A PRPF38B PRPF40A PRR12 PRR3 PRRC2A PRRC2B PRRC2C PSD4 PSEN2 PSIP1 PSMA3 PSMA5 PSMD1 PSMD2 PSMF1 PTBP1 PTDSS1 PTGES3 PTK2 PTK2B PTMA PTMS PTPN11 PTPN12 PTPN2 PUF60 PUM1 PUM2 PURB PUS1 PWP1 PWWP2A PXN QSER1 R3HDM1 RAB11FIP1 RAB3IL1 RAB8A RABEP1 RABGAP1 RABGAP1L RABL6 RAD18 RAD23A RAD23B RAD51AP1 RAD54L2 RAD9A RADIL RALBP1 RALGAPA1 RALGAPA2 RALGPS2 RALY RAMAC RANBP1 RANBP10 RANBP2 RANBP3 RANBP9 RAP1GAP RAPGEF1 RAPGEF2 RAPGEF6 RARA RAVER1 RB1 RB1CC1 RBBP6 RBM10 RBM12 RBM12B RBM14 RBM15 RBM15B RBM17 RBM20 RBM25 RBM26 RBM27 RBM33 RBM34 RBM39 RBM4 RBM5 RBM6 RBM8A RBMX2 RCC1 RCC2 RCOR1 RCOR3 RCSD1 RECQL5 REEP4 REPS1 RER1 RERE RESF1 RETREG2 RETREG3 REXO1 RFC1 RFFL RFX3 RFX7 RGPD3 RGS12 RHBDF2 RHOXF2 RHOXF2B RIC8A RIC8B RICTOR RIF1 RILP RING1 RIOK1 RIOK2 RIOK3 RLF RMI1 RNF113A RNF139 RNF169 RNF20 RNF4 RNPC3 RNPS1 RO60 RP9 RPAP3 RPL12 RPL30 RPL31 RPL37 RPLP0 RPLP2 RPRD1A RPRD2 RPS2 RPS27 RPS3 RPS3A RPS6 RPS6KC1 RPTOR RPUSD2 RRBP1 RREB1 RRN3 RRP12 RRP15 RRP1B RRP36 RRP8 RRP9 RSBN1 RSF1 RSL1D1 RSRC2 RTF1 RTN4 RUNX1 RYBP S100PBP SACK1A SACK1D SAFB SALL2 SAMD1 SAMSN1 SAP130 SAP30BP SART1 SART3 SASH1 SATB2 SCAF1 SCAF11 SCAF8 SCFD1 SCML2 SCRIB SDAD1 SDE2 SEC16A SEC31A SEC61B SEC62 SEC63 SENP3 SENP6 SENP7 SERBP1 SET SETD1A SETD1B SETD2 SETD5 SETX SF1 SF3A1 SF3A3 SF3B2 SFMBT1 SFSWAP SGK3 SGTA SH2D3A SH3BP1 SH3BP5L SH3KBP1 SHB SHC1 SHCBP1 SHKBP1 SHTN1 SIN3A SIPA1 SIPA1L1 SIRAL2 SIRT1 SIRT2 SIX4 SIX5 SKA3 SLBP SLC16A1 SLC20A2 SLC39A10 SLC39A7 SLC3A2 SLC4A1AP SLC4A2 SLC7A6OS SLF2 SLIRP SLK SLTM SLU7 SMAP2 SMARCA1 SMARCA2 SMARCA4 SMARCA5 SMARCAD1 SMARCC1 SMARCC2 SMARCE1 SMC1A SMC3 SMC4 SMC5 SMG1 SMG6 SMIM1 SMN1 SMTN SNAI1 SNAP23 SNAPC4 SNAPC5 SNAPIN SNIP1 SNRK SNRNP200 SNRNP27 SNTA1 SNW1 SNX1 SNX11 SON SORBS1 SORBS3 SOS1 SP1 SP100 SP3 SP4 SPAG9 SPDL1 SPEN SPG21 SPINDOC SPIRE1 SPN SPTBN1 SQSTM1 SRCAP SREBF1 SREK1 SRF SRFBP1 SRP72 SRPK1 SRPK2 SRPRA SRRM1 SRRM2 SRRT SRSF1 SRSF10 SRSF11 SRSF2 SRSF3 SRSF4 SRSF5 SRSF6 SRSF7 SRSF9 SSB SSBP3 SSBP4 SSRP1 ST13 STAT5A STAT5B STAU1 STAU2 STIL STIM1 STIP1 STK11IP STK24 STK26 STMN1 STRAP STRIP1 STRN3 STT3B STUB1 STX18 STX4 SUB1 SUDS3 SUGP2 SUMO1 SUPT16H SUPT20H SUPT5H SUPT6H SURF6 SUZ12 SYMPK SYNJ1 SYNRG SZRD1 TAB3 TACC2 TACC3 TADA3 TAF1 TAF12 TAF1L TAF2 TAF3 TAF4B TAF6 TAGLN2 TAL1 TANC2 TARS1 TASOR TASOR2 TATDN2 TBC1D10B TBC1D15 TBC1D2 TBC1D22A TBC1D4 TBC1D5 TBC1D9B TBKBP1 TBX18 TBX2 TBX3 TCEA1 TCF12 TCF20 TCF3 TCF4 TCF7 TCOF1 TCP1 TCP11L1 TCP11L2 TERF2IP TESK1 TEX2 TEX264 TFAM TFDP1 TFE3 TFG TFIP11 TGFB1I1 TGIF1 TGIF2 TGS1 THEMIS2 THOC1 THOC2 THOC5 THRA THRAP3 THUMPD1 THUMPD3 THYN1 TICRR TIMELESS TJP1 TJP2 TLE1 TLE3 TLE4 TLK1 TLK2 TMEM131 TMEM209 TMEM63B TMF1 TMPO TMSB4X TMX1 TMX4 TNIK TNIP1 TNRC18 TOE1 TOP2A TOP2B TOPBP1 TOPORS TOR1AIP1 TOX4 TP53BP1 TP53BP2 TPD52L2 TPI1 TPMT TPR TPX2 TRA2A TRA2B TRAFD1 TRIM11 TRIM16 TRIM24 TRIM25 TRIM28 TRIM33 TRIM44 TRIP10 TRIP12 TRIT1 TRMT1 TRMT10A TRMT2A TRPS1 TRPV2 TSC2 TSC22D3 TSC22D4 TSLIG2 TSPYL2 TSR3 TSSC4 TTC1 TTC28 TTK TUBA1B TUBA1C TUT4 TWF2 TXLNA TXNRD3 U2AF2 U2SURP UBA1 UBAC1 UBAP2L UBE2E3 UBE2J1 UBE2O UBE3A UBE4B UBL7 UBN1 UBN2 UBR4 UBR5 UBXN10 UBXN2B UFD1 UGP2 UHRF1 UIMC1 UNC13B UNC45A UNC93B1 UNG UNK UPF2 UPF3B URI1 USO1 USP10 USP11 USP14 USP15 USP16 USP20 USP24 USP32 USP34 USP36 USP4 USP42 USP47 USP48 USP6NL USP7 USP8 USP9X UTP14A UTP18 UTP20 UTP3 VANGL2 VAV2 VGLL4 VIRMA VPS26A VPS35 VPS4A VPS4B VPS50 VPS51 VRK3 WAC WAPL WASF2 WASHC2A WBP11 WBP4 WDCP WDHD1 WDR33 WDR4 WDR43 WDR44 WDR55 WDR62 WDR70 WDR74 WDR75 WDR77 WDR81 WEE1 WIPF3 WIPI2 WIZ WNK1 WNK2 WNK4 WRAP53 WRN WRNIP1 WSB1 WTAP WWP2 XPC XPO4 XPR1 XRCC1 XRN2 YAF2 YBX1 YBX3 YEATS2 YJU2 YOD1 YPEL5 YRDC YTHDC1 YTHDC2 YY1 YY1AP1 ZBED4 ZBTB17 ZBTB21 ZBTB3 ZBTB37 ZBTB44 ZBTB48 ZBTB7A ZC3H11A ZC3H13 ZC3H14 ZC3H15 ZC3H18 ZC3H4 ZC3H8 ZC3HAV1 ZC3HC1 ZCCHC2 ZCCHC8 ZCRB1 ZDHHC5 ZEB1 ZEB2 ZFAND3 ZFAND5 ZFC3H1 ZFP36L2 ZFP91 ZFPM1 ZFPM2 ZFYVE19 ZFYVE26 ZFYVE28 ZGPAT ZHX1 ZKSCAN1 ZKSCAN8 ZMYM2 ZMYM3 ZMYM4 ZMYND8 ZNF106 ZNF189 ZNF217 ZNF250 ZNF316 ZNF318 ZNF385A ZNF397 ZNF408 ZNF451 ZNF507 ZNF579 ZNF592 ZNF609 ZNF622 ZNF629 ZNF638 ZNF639 ZNF652 ZNF687 ZNF691 ZNF740 ZNF768 ZNF777 ZNF787 ZNHIT3 ZNHIT6 ZRANB2 ZYX ZZEF1 ZZZ3

Column: 41598_2022_16557_MOESM4_ESM.xlsx-pwp1MSIP-Genename
Caption: STS and observed a significant change in its complex composition (Fig. 2B, Supplementary Table **S3**)  Supplementary Table S3
Genes (968): AAR2 ABL1 ACACA ACACB ACIN1 ACSL3 ACSM3 ACSM4 ACTA1 ACTB ACTN4 ADAR AFG2A AFG2B AGO2 AGTRAP AKAP8 AKAP8L AKAP9 ALB ALMS1 ALYREF ANXA11 ANXA2 ANXA7 AP2A1 AP2B1 AP2M1 AP2S1 API5 APOBEC3B ARF3 ARHGAP1 ARHGAP18 ARID2 ARL6IP1 ARL8B ARMC6 ASAP2 ASCC1 ATL2 ATL3 ATP13A1 ATP2A2 ATP5F1A ATP5F1B ATP5F1C ATP6V0D1 ATP6V1F ATXN10 ATXN2L BAG2 BAG6 BANF1 BCAP29 BCAP31 BCL2L1 BCL2L13 BCLAF1 BCR BID BOP1 BRIX1 BSG BUD13 BYSL C1QBP C1orf35 CACNG8 CAD CALM2 CALML5 CANX CAPN1 CAPRIN1 CAPZA1 CAPZB CARMIL1 CASKIN2 CBFA2T3 CBFB CC2D1A CC2D1B CCAR2 CCDC112 CCDC61 CCDC77 CCDC9 CCT2 CCT3 CCT4 CCT5 CCT6A CCT7 CCT8 CD2BP2 CDC40 CDC5L CDC73 CDK1 CDK11A CDK12 CDK5RAP2 CDKAL1 CEBPZ CELF1 CELF2 CENPV CEP131 CEP170 CEP290 CFAP20 CFL1 CHD1 CHD4 CHERP CHLSN CHMP4B CHTOP CISD2 CIT CKAP5 CLASP1 CLTA CLTC CNOT1 CNP CNTNAP4 COMT COPA COPB1 COPG1 COPS2 COPS3 COPS4 COPS5 COPS6 COPS7A COPS7B COPS8 COPZ1 COQ8B CORO1C CORO2A CPSF1 CPSF2 CPSF3 CPSF6 CPSF7 CPVL CRNKL1 CSE1L CSNK1A1 CSNK1D CSNK2A1 CSNK2B CSPP1 CST3 CT45A6 CTNND1 CTPS1 CTR9 CTSB CTSC CUL4A CUL4B CWC22 CWC25 CWC27 CWF19L2 CYB5B CYB5R3 DARS1 DBN1 DCAF1 DCD DDA1 DDB1 DDOST DDRGK1 DDX10 DDX17 DDX18 DDX21 DDX23 DDX28 DDX39A DDX39B DDX3X DDX41 DDX42 DDX46 DDX47 DDX5 DDX52 DDX54 DDX6 DECR1 DENND2B DHCR24 DHX15 DHX30 DHX8 DHX9 DIABLO DIAPH1 DKC1 DNA2 DNAJA1 DNAJA2 DNAJA3 DNAJB1 DNAJB11 DNAJB6 DNAJC7 DNAJC9 DPM1 DPM3 DYNC1H1 DYNC2I1 DYNLL1 DYNLRB1 EBNA1BP2 EDC4 EDEM2 EEF1A1 EEF2 EFTUD2 EGF EIF2S1 EIF3E EIF3J EIF3K EIF4A1 EIF4A3 EIF4G1 EIF6 ELAVL1 ELOB ELP1 ELP3 ENO1 EPB41L2 EPHX1 EPRS1 ERH ERLIN2 ERMP1 ERP44 ESYT1 ESYT2 EXOC1 EXOSC1 EXOSC10 EXOSC2 EXOSC3 EXOSC4 EXOSC6 EXOSC7 EXOSC8 FAM120A FAM133A FARSA FASN FASTKD4 FAU FBL FBXO45 FDFT1 FECH FIP1L1 FKBP8 FLII FLNC FMR1 FRYL FTSJ3 FUBP3 FXR1 FXR2 G3BP1 G3BP2 GALC GANAB GAR1 GCAT GCDH GCN1 GLUD1 GNL3 GPS1 GRB2 GRWD1 GSTK1 GTF2I GTF3C2 GTF3C3 GTF3C4 GTPBP4 GYPC H1-2 H1-3 H1-5 H2AC20 H2AX H2AZ2 H2BC18 H2BC21 H3C15 H4C1 HACD3 HADHA HADHB HBA1 HBG2 HBZ HDAC1 HDGFL3 HERC2 HGH1 HIC2 HK2 HNRNPA0 HNRNPA1 HNRNPA2B1 HNRNPA3 HNRNPAB HNRNPC HNRNPD HNRNPDL HNRNPF HNRNPH1 HNRNPH2 HNRNPH3 HNRNPK HNRNPL HNRNPM HNRNPR HNRNPU HNRNPUL1 HNRNPUL2 HSD17B10 HSD17B11 HSD17B12 HSP90AA1 HSP90AB1 HSP90B1 HSPA1B HSPA5 HSPA8 HSPA9 HSPB1 HSPD1 HTATSF1 IARS1 IDH3A IDH3B IGBP1 IGF2BP1 IGF2BP2 IGF2BP3 IGF2R ILF2 ILF3 IMP4 INPPL1 INTS13 INTS3 IPO5 IQGAP1 IQGAP3 ISY1 ISYNA1 KDM1A KHDRBS1 KHSRP KIF14 KMT2A KPNA1 KPNB1 KRT1 KRT10 KRT14 KRT16 KRT17 KRT18 KRT19 KRT2 KRT5 KRT6A KRT9 L2HGDH LARP1 LARP7 LAS1L LCK LDHB LENG8 LEO1 LIMA1 LIN28B LMAN1 LMAN2 LMNA LNPK LRPPRC LRRC10B LRRC59 LRRFIP2 LSM12 LSM14A LSM3 LSM5 LSS LUC7L LUC7L2 LUC7L3 LYAR M6PR MACROH2A2 MAGEC1 MAGED2 MAGOH MAP4K3 MAP7 MAP7D1 MATR3 MCMBP MCRS1 MDN1 MEFV MIB1 MICAL2 MICU3 MID1IP1 MIOS MLLT11 MOB1B MOGS MOV10 MPDU1 MPDZ MPRIP MRPS17 MRTO4 MSI2 MSN MTREX MYBBP1A MYCBP MYL12B MYL4 MYL6 MYO18A MYO1C MYO1D MYO6 NAP1L1 NAPA NAT10 NBPF9 NCBP1 NCBP2 NCLN NCOR1 NDC80 NDUFAB1 NDUFS1 NDUFS3 NGDN NIFK NKRF NMNAT1 NOC2L NOC3L NOL9 NOLC1 NOM1 NOMO2 NONO NOP16 NOP2 NOP56 NOP58 NPM1 NSF NSUN5 NUBP2 NUCLEOLIN NUDT21 NUFIP2 NUMA1 NUP160 NUP214 NUP85 NUP88 OBSL1 OSBPL8 P4HA1 P4HB PABPC1 PABPC4 PAF1 PCBP1 PCBP2 PCM1 PCMT1 PCNT PDS5B PELP1 PGRMC1 PGRMC2 PHF3 PHF5A PHGDH PI4KA PIBF1 PIK3CG PKM PLBD2 PLEC PLK1 PLOD1 PLP2 PNN POLR1C POLR2A POLR2B POLR2C POLR2E POR POTEE PPIA PPIL2 PPIL4 PPP1CA PPP1CB PPP1CC PPP1R10 PPP1R12A PPP1R9B PPT1 PQBP1 PRAME PRKACA PRKAG1 PRKAR1A PRKAR2A PRKAR2B PRKCB PRKD1 PRKDC PRKRA PRP4K PRPF19 PRPF3 PRPF31 PRPF38A PRPF4 PRPF40A PRPF6 PRPF8 PRRC2A PRSS1 PRSS2 PRSS22 PSAP PSMB2 PSMC4 PSMC5 PSMC6 PSMD1 PSMD3 PSMD5 PSMD6 PSME3 PTBP1 PTBP2 PTBP3 PTEN PTMA PTPMT1 PTPN13 PUF60 PUM1 PUM2 PURA PWP1 PYCR1 PYCR2 RAB10 RAB11A RAB27A RAB3GAP2 RAB7A RACK1 RAI14 RALA RALY RALYL RAN RANBP1 RANBP2 RANGAP1 RBBP4 RBBP7 RBM10 RBM12B RBM14 RBM15 RBM17 RBM25 RBM26 RBM27 RBM28 RBM34 RBM39 RBM4B RBM7 RBM8A RBMX RBX1 RCN2 RCOR1 RDH11 REEP5 REEP6 REPS1 REPS2 RFC2 RFX1 RHOXF2B RIF1 RNF126 RNPS1 RP9 RPA1 RPA2 RPA3 RPL10 RPL10A RPL11 RPL12 RPL13 RPL13A RPL14 RPL15 RPL17 RPL18 RPL18A RPL19 RPL21 RPL22 RPL23 RPL23A RPL24 RPL26 RPL27 RPL27A RPL28 RPL29 RPL3 RPL30 RPL31 RPL32 RPL34 RPL35 RPL35A RPL36 RPL36A RPL37A RPL39 RPL4 RPL5 RPL6 RPL7 RPL7A RPL7L1 RPL8 RPL9 RPLP0 RPLP1 RPLP2 RPN1 RPN2 RPS10 RPS11 RPS12 RPS13 RPS14 RPS15 RPS15A RPS16 RPS17 RPS18 RPS19 RPS2 RPS20 RPS23 RPS24 RPS25 RPS26 RPS27A RPS27L RPS28 RPS29 RPS3 RPS3A RPS4X RPS5 RPS6 RPS7 RPS8 RPS9 RPSA RRP1 RRP15 RSL1D1 RSRC2 RTCB RTN3 RTN4 RTRAF RUVBL1 RUVBL2 S100A11 SACK1A SACM1L SAFB SAFB2 SAP18 SAP30BP SAR1A SART1 SCAF11 SCAF4 SCD SCOC SDCBP SDF2L1 SDF4 SEC11A SEC13 SEC61B SEC63 SEPTIN2 SEPTIN7 SEPTIN8 SEPTIN9 SERBP1 SERPINH1 SF1 SF3A1 SF3A2 SF3A3 SF3B1 SF3B2 SF3B3 SF3B4 SF3B5 SF3B6 SFPQ SFSWAP SHANK2 SHC1 SHROOM3 SKIC8 SKP1 SLC25A5 SLC2A3 SLC3A2 SLK SLTM SMARCC2 SMU1 SNAP29 SNIP1 SNRNP200 SNRNP27 SNRNP40 SNRNP70 SNRPA SNRPA1 SNRPB SNRPB2 SNRPC SNRPD1 SNRPD2 SNRPD3 SNRPE SNRPF SNRPG SNU13 SNW1 SNX3 SPAG9 SPCS3 SPECC1L SPICE1 SPO11 SPTA1 SPTAN1 SPTBN1 SPTBN2 SREK1 SREK1IP1 SRP14 SRP9 SRPK1 SRPRB SRRM1 SRRM2 SRRT SRSF1 SRSF10 SRSF11 SRSF2 SRSF3 SRSF4 SRSF5 SRSF6 SRSF7 SRSF9 SSB SSBP1 SSR4 SSRP1 SSX2IP STAT5A STAT5B STAU1 STAU2 STIM1 STRBP SUB1 SUGP1 SUGP2 SUPT16H SUPT6H SYNCRIP SYNGR2 TACC2 TACC3 TAF15 TANK TARDBP TBK1 TBL3 TCF25 TCOF1 TCP1 TECR TERF2IP TFRC TGFB1 THOC1 THOC2 THOC3 THOC5 THOC6 THOC7 THRAP3 TIMM13 TIMM44 TJP1 TMED10 TMED2 TMED9 TMEM33 TMEM97 TMOD1 TMOD3 TMPO TMX2 TOE1 TOM1 TOMM20 TOMM70 TOP1 TOP2A TOR3A TOX4 TPM1 TPM3 TPM4 TPP1 TRA2B TRIM28 TRIP13 TUBA1A TUBA1C TUBA4A TUBA4B TUBAL3 TUBB TUBB2A TUBB4A TUBB4B TUBB6 TUBG1 TUFM TXN U2AF1 U2AF2 U2SURP UBA52 UBAP2L UBE2K UBE2N UBL4A UBR5 UBXN4 UFL1 UGP2 UPF1 USO1 USP39 VAMP7 VAMP8 VAPA VAPB VCP VIM VPS16 VRK3 WBP11 WDR12 WDR18 WDR33 WDR36 WDR43 WDR82 WRN WTAP XAB2 XPO1 XPO5 XRCC5 XRCC6 XRN2 XTBD1 YBX1 YBX3 YDJC YTHDC1 YTHDF3 YWHAE YWHAG YWHAQ ZBED4 ZBTB2 ZC3H13 ZC3H18 ZC3H4 ZCCHC17 ZCCHC3 ZCCHC7 ZCCHC8 ZFP36L2 ZFR ZMPSTE24 ZNF326 ZNF451 ZNF638 ZNF789 ZNHIT6 ZNRD2 ZRANB2

Column: 41598_2022_16557_MOESM5_ESM.xlsx-PhosphoResponse37C-protName
Caption: with hypo-phosphorylation, 468 with biphasic phosphorylation and 78 with hyper-phosphorylation (Fig. 1G, Supplementary Table **S4**)  Supplementary Table S4
Genes (1078): AAGAB AAK1 AATF ABCF1 ABI1 ABL1 ACACA ACAP2 ACBD3 ACBD5 ACD ACLY ACSS2 ADAM12 ADAM9 ADAR ADD1 ADD2 ADNP ADRM1 AEBP2 AFF4 AGFG1 AGGF1 AHCTF1 AHI1 AKAP1 AKAP8 AKT1 ALDOA AMER1 AMFR AMPD2 ANK1 ANKS3 ANKS6 ANLN AP3B1 AP3B2 AP4E1 APBA2 APC API5 APTX ARAF ARCN1 ARFGEF2 ARNT ARRB1 ASAP1 ASXL2 ATAD5 ATF2 ATF7 ATF7IP ATG4B ATG9A ATN1 ATP7A ATRX ATXN2 AXIN1 BACC1 BAG3 BAG4 BAG6 BAP1 BAZ1A BAZ1B BAZ2A BBX BCCIP BCL10 BCL7A BCL7C BCL9 BCL9L BCOR BCR BICD2 BICRA BIRC6 BMI1 BMP2K BNIP2 BOP1 BPTF BRAF BRAP BRCA1 BRD1 BRD2 BRD3 BRD4 BRD8 BRIP1 BRMS1 BRPF1 BRPF3 BRWD1 BRWD3 BTAF1 BUB1 BUD13 C2CD5 C9orf78 CAP1 CARF CASC3 CASS4 CBARP CBFA2T3 CBL CBLB CBX1 CBX3 CBX5 CBX8 CCAR2 CCDC6 CCDC9 CCNB2 CCNK CCNL1 CCNT2 CCNY CCZ1 CD2AP CDC23 CDC26 CDC42BPA CDC42EP1 CDC42EP4 CDC45 CDK12 CDK13 CDK2 CDK7 CDR2L CDS2 CDT1 CDV3 CDYL CECR2 CENPA CENPC CENPF CENPU CEP55 CEP95 CERS2 CHAF1A CHAF1B CHD1 CHD2 CHD3 CHD4 CHD7 CHD8 CHD9 CHEK1 CHERP CHFR CIC CIRSR CKLF CLCC1 CLINT1 CLIP1 CLN3 CLSPN CLU CMTR1 CNOT2 CNOT3 CNOT4 COASY COG5 COIL COMT COPB2 COPRS CPAP CPEB4 CPSF2 CPSF4 CPSF6 CPSF7 CRK CRKL CRTC2 CSN3 CSTF3 CTR9 CTU2 CUL4B CUX1 CWC22 CWC25 CXXC1 DAXX DCAF8 DCP1A DCP1B DCUN1D5 DDA1 DDB2 DDI2 DDR1 DDX10 DDX20 DDX21 DDX23 DDX24 DDX41 DDX42 DDX46 DDX50 DDX51 DDX54 DDX59 DEK DENR DFFA DGCR8 DHX16 DHX29 DHX34 DHX36 DIDO1 DIP2B DKC1 DMXL1 DNM1L DNMT1 DNPH1 DOCK7 DOK1 DOT1L DPF3 DPH2 DSN1 DTD1 DTL DUS3L DUT DVL2 E2F3 E2F8 EAF1 EAPP EDC3 EDC4 EEF1B2 EEF1D EEF2 EEPD1 EHBP1 EI24 EIF2A EIF3B EIF3C EIF3D EIF3F EIF3G EIF3H EIF3J EIF3K ELF1 ELF2 ELF4 ELL ELL2 ELP1 EMD EME1 EMSY EP400 EPC1 EPN1 EPS15 ERBIN ERCC4 ERCC5 ERMP1 ESCO1 ESF1 ESRRA ESYT2 ETAA1 EVI5 EXO1 EXOC1 EZH2 FAF1 FAS FBXO4 FBXW9 FCHO1 FCHO2 FGD1 FHOD1 FKBP4 FKBP5 FLCN FLII FNBP1 FNBP4 FOXK1 FOXK2 FOXL2 FOXN3 FOXO3 FOXP4 FSCN1 FTO FURIN FUS FXR1 FXR2 FYRD1 G3BP1 G3BP2 GAB2 GAK GATA1 GATA2 GBF1 GCFC2 GCN1 GFI1B GFPT1 GGA3 GIT1 GLYR1 GMIP GNL1 GON4L GPHN GPKOW GRB10 GRB14 GRIN1 GRWD1 GSE1 GSK3A GTF2I GTPBP4 GTSE1 GYS1 GZF1 H1-10 HACD3 HCFC1 HDAC1 HDAC2 HDAC6 HDDC2 HDGF HELZ HEMGN HERC1 HEY1 HIC2 HIRA HMGA1 HMGN1 HMGN3 HMX3 HNRNPC HNRNPD HNRNPU HSF1 HSPB1 HUWE1 ICE1 ICE2 IFRD2 IFT46 IFT54 IKBKG IKZF1 IKZF2 IKZF3 IKZF4 ILF3 INF2 ING5 INPP5D INPPL1 INTS10 INTS9 IP6K1 IRAG2 IRS1 IRS2 ISCU ISL2 ISY1 ITGAM ITPRID2 ITSN2 IVNS1ABP IWS1 JUN JUNB KAT5 KAT6A KAT6B KAT7 KAT8 KCNH2 KDM1A KDM1B KDM2B KDM3A KDM3B KDM5A KDM6A KHDC4 KHSRP KIF11 KIF15 KIF1B KIF1C KIFAP3 KIZ KLC1 KLC2 KLF3 KMT2A KMT2B KMT2D KNL1 KNSTRN KRABD3 KRI1 KRR1 KSR1 LARP1 LARP4 LARP7 LAS1L LBR LCA5 LCOR LDB1 LEMD2 LEMD3 LENG8 LEO1 LIMA1 LIMK2 LIN37 LIN52 LIN54 LMNA LMNB1 LMNB2 LPIN1 LPIN2 LRBA LRCH4 LRWD1 LSM11 LSM12 LSR LTV1 LUZP1 LYL1 LYN LZTS2 MACF1 MADD MAGI3 MAK16 MAP1A MAP1B MAP1S MAP4 MAP7 MAPT MATR3 MAVS MAX MBD2 MBD4 MCM2 MCM3 MCM4 MCMBP MCRS1 MDC1 MDN1 MED1 MED12 MED14 MED24 MED26 MEF2A MEF2C MEPCE MFAP1 MGRN1 MIEF1 MIER1 MLF2 MLLT1 MLLT10 MLLT6 MLXIP MNX1 MON1B MORC2 MPHOSPH10 MPRIP MPZL1 MRE11 MRTFA MS4A3 MSH6 MTCL1 MTDH MTMR3 MYC MYH10 MYH9 MYLK MYLK3 MYO9B MYSM1 N4BP1 N4BP2 NAA10 NAA11 NAA15 NAA30 NAA38 NAB2 NAF1 NAGK NASP NAV2 NBAS NBN NCBP1 NCBP3 NCOA2 NCOA3 NCOA7 NCOR1 NCOR2 NDE1 NDEL1 NEDD1 NEK1 NELFA NELFE NEMF NF1 NFKBIB NFRKB NGDN NIPBL NISCH NKAP NKTR NMD3 NME2 NMT1 NMT2 NOB1 NOC2L NOL12 NOL4L NOL8 NOLC1 NOM1 NOP14 NOP2 NOP56 NOP58 NPAT NPM1 NR2C2 NR2F6 NRBP1 NRDC NSD1 NSD3 NSMCE3 NSMCE4A NSRP1 NSUN2 NSUN4 NUB1 NUBP1 NUCKS1 NUDC NUDT5 NUDT9 NUF2 NUFIP2 NUMA1 NUP35 NUP50 NUP88 NUP93 NUP98 OFD1 OGFR OSBP OSER1 OSTF1 OSTM1 OTUB1 OTUD4 OTUD5 OXR1 OXSR1 PA2G4 PABPC4 PACS1 PAF1 PAGR1 PAK1 PAK2 PAK4 PALM PARG PARN PARP12 PATL1 PBDC1 PBRM1 PCBP1 PCBP2 PCF11 PCM1 PCNA PCNP PDCD4 PDCD5 PDCL3 PDE4A PDIA6 PDS5A PDS5B PDZD8 PEA15 PELP1 PEX19 PGM2 PGM3 PHC1 PHC3 PHF10 PHF12 PHF14 PHF20 PHF23 PHF3 PHF6 PHIP PHRF1 PIAS1 PITX1 PJA2 PKN1 PKN3 PKP2 PKP4 PLRG1 PML PNISR PNKP POC5 POGK POGZ POLR1G POLR2A POLR2L POLR3C POLR3E POLR3G POP1 POP5 PPID PPIG PPIL4 PPIP5K1 PPIP5K2 PPM1F PPP1R12A PPP4R2 PPP6R1 PPP6R3 PRCC PRDM2 PRKDC PRPF3 PRR12 PRR3 PSD4 PSIP1 PSMD1 PSMD2 PSMF1 PTBP1 PTK2 PTK2B PTMA PTMS PTPN2 PUF60 PUM1 PUM2 PURB PWP1 QSER1 RAB8A RABL6 RAD18 RAD54L2 RAD9A RADIL RALY RARA RB1 RBBP6 RBM10 RBM12 RBM14 RBM15 RBM17 RBM20 RBM25 RBM26 RBM27 RBM33 RBM34 RBM39 RBM4 RBM5 RBM6 RBM8A RBMX2 RBP1 RBP2 RCC1 RCC2 RCOR1 RCOR3 RECQL5 REEP4 REPS1 RER1 RERE REXO1 RFC1 RFFL RFX3 RFX7 RGPD3 RGS12 RIC8A RIC8B RIF1 RILP RING1 RIOK1 RIOK2 RIOK3 RLF RMI1 RNF20 RNF4 RNPC3 RNPS1 RO60 RP9 RPA1 RPAP3 RPRD2 RPTOR RRBP1 RREB1 RRN3 RRP12 RRP15 RRP1B RRP36 RRP8 RSBN1 RSF1 RSRC2 RTF1 RTN4 RUNX1 RYBP SAFB SALL2 SAMD1 SART3 SASH1 SATB2 SCAF8 SCFD1 SCML2 SCRIB SDE2 SEC62 SEC63 SENP3 SENP6 SENP7 SEPTIN5 SET SETD2 SETD5 SETX SF3A1 SF3A3 SF3B2 SGK3 SGTA SHB SHC1 SIN3A SIPA1 SIX4 SIX5 SKA3 SLBP SLF2 SLIRP SLK SLTM SLU7 SMAP2 SMC1A SMC3 SMC4 SMC5 SMG1 SMG6 SMIM1 SMTN SNAI1 SNIP1 SNRK SNTA1 SNW1 SNX1 SNX11 SON SOS1 SP1 SP100 SP3 SP4 SPAG1 SPAG9 SPEN SPG21 SPTBN1 SRCAP SREK1 SRF SRP72 SRPK1 SRPK2 SRPRA SRRM1 SRRM2 SRRT SRSF1 SRSF2 SRSF3 SRSF4 SRSF5 SRSF6 SRSF7 SRSF9 SSBP3 SSBP4 SSRP1 STAU1 STAU2 STIL STIM1 STIP1 STK24 STK26 STMN1 STRAP STRN3 STT3B STUB1 STX18 STX4 SUDS3 SUGP2 SUMO1 SUPT5H SUPT6H SURF6 SUZ12 SYMPK SYNJ1 SYNRG SZRD1 TAB3 TACC2 TACC3 TADA3 TAF1 TAF12 TAF1L TAF2 TAF3 TAF4B TAF6 TAL1 TANC2 TASOR TBX18 TBX2 TBX3 TCEA1 TCF12 TCF20 TCF4 TCF7 TESK1 TEX2 TFAM TFDP1 TFE3 TFG TGIF1 TGIF2 TGS1 THOC1 THOC2 THOC5 THYN1 TICRR TJP2 TLE1 TLE3 TLE4 TLK1 TLK2 TMF1 TMX1 TMX4 TNIK TNIP1 TOE1 TOP2A TOP2B TOX4 TP53BP2 TPD52L2 TPMT TPR TPX2 TRA2A TRA2B TRIM24 TRIM28 TRIP10 TRIP12 TRIT1 TRMT1 TRPS1 TRPV2 TSC2 TSR3 TSSC4 TTC1 TTC28 TTK TUT4 TWF2 TXLNA TXNRD3 U2AF2 U2SURP UBA1 UBAC1 UBE2O UBE3A UBE4B UBL7 UBN1 UBN2 UBQLN2 UBR4 UBR5 UFD1 UHRF1 UIMC1 UNG UNK UPF2 USO1 USP9X UTP18 UTP20 UTP3 VAV2 VGLL4 VPS35 VPS4A VPS4B VPS50 VPS51 VRK3 WAC WAPL WASF2 WBP11 WBP4 WDCP WDHD1 WDR33 WDR4 WDR43 WDR44 WDR55 WDR62 WDR70 WDR74 WDR75 WDR77 WDR81 WEE1 WIPF3 WIPI2 WIZ WNK1 WNK2 WNK4 WRN WSB1 WWP2 XPC XPO4 XPR1 XRCC1 XRN2 YAF2 YPEL5 YRDC ZBED4 ZBTB3 ZBTB48 ZC3H4 ZC3H8 ZC3HC1 ZCRB1 ZEB1 ZEB2 ZFP91 ZFPM1 ZFPM2 ZFYVE19 ZFYVE28 ZGPAT ZHX1 ZMYM2 ZMYM3 ZMYM4 ZYX ZZEF1 ZZZ3
